Paper: PMC9150894 (part 2 of 3)
Gene lists read by software from the paper's tables and supplementary files (Rummagene). Names were converted to human gene symbols, whatever the organism studied; row order is not kept.

Column: elife-76804-supp2.xlsx-9_Fig_S3A_MφR_interactome-gene
Genes (275): ABI1 ACO1 ACSL1 ACTB ACTN4 ACTR1A ACTR1B AHNAK AKR1B1 AMY1A ANKRD28 ANP32A ANP32E ANXA1 ANXA5 AP1B1 APOB APOBEC3G APOE ARHGAP4 ARHGEF7 ARID3A ATIC ATP2B1 ATP6V0D1 ATXN10 BCAP31 BICD1 BLVRA BPIFA1 C3 CAMK2D CAPZA2 CAT CBFB CBR1 CCAR2 CCT4 CCT5 CCT6A CDC42 CDK6 CELF2 CERT1 CHI3L1 CKB CLIC1 CLTC COL6A2 COPB2 COPG2 CORO1C CORO7-PAM16 CPNE2 CPNE3 CSDE1 CSE1L CSNK2A1 CTNND1 CTSB CTSC CUL3 CYB5R3 CYB5R4 CYFIP1 DCD DDR2 DDX1 DDX17 DDX5 DEFA3 DKC1 DLAT DMBT1 DOCK10 DSC3 DYNC1H1 DYNC1I2 DYNLRB1 ECPAS EEF2 EHD2 EIF4A2 EIF4H EPHA2 EPPK1 EPS8 ERLIN2 EXOC5 F10 FAM120A FAM91A1 FAU FBL FKBP1A FLNA FLNB FLNC FLOT1 FLOT2 FTL FUBP3 GDI2 GJA1 GNAQ GNAS GNPDA1 GOLGA4 GOSR1 GPX1 GRB2 H2AC20 H2BC15 H4C1 HEATR3 HECTD1 HEXB HNRNPA3 HNRNPH2 HNRNPK HNRNPM HSD17B10 HSP90AB1 HSPA4 HSPA8 HSPA9 HSPD1 HTRA1 IDH1 IGF2BP2 IGFALS ILF3 IPO4 ITGA3 JCHAIN KIF2A KPNA1 KPNB1 LAP3 LASP1 LDHB LMTK2 LRRFIP1 LSM4 LSM6 LTF MAP1LC3B MAPKAPK3 MCM2 MCM6 ME2 MMP9 MOV10 MYH14 MYO1C MYO1D MYOF NAA10 NADSYN1 NAGA NAP1L1 NAPG NCK1 NCKAP1 NCOA5 NHLRC2 NMT1 NUDCD2 OGT PAICS PAK2 PARVA PCBP1 PCYOX1 PDAP1 PDCD6IP PGD PGK1 PHGDH PI4KA PIGR PIK3R4 PLEKHA2 POF1B PON1 PPIA PPP2R1A PPP2R1B PPP3CB PPT1 PRDX1 PRKDC PSMA2 PSMA7 PSMD5 PTGFRN PTPN9 RAB10 RAB1B RAB23 RAB3GAP1 RAB5B RAB6A RABGAP1 RBCK1 RBM14 RBPMS2 RDX RHOC RNPEP RPL12 RPL18A RPL6 RPS15 RTCB RTRAF S100A4 S100A9 SAMD9 SCFD1 SDCBP SET SH3GLB1 SIPA1L3 SMU1 SND1 SNRPE SNRPG SNRPN SNX9 SPAG9 SSB STAT1 SUMO2 SUPT5H TAGLN2 TBCD TECR TLN1 TMEM43 TMSB4X TOLLIP TRAPPC1 TRIM21 TRIP12 TRIP13 TRMT1 TSC22D4 TWF2 TXN UBA1 UBAP2L UFC1 UPF1 USP15 USP4 USP7 USP9X VPS13C VPS45 VPS4B VPS51 VPS52 VPS53 VTI1A WDR13 XPO7 XRCC5 XRN1 YES1 YWHAB YWHAH YWHAQ ZG16B ZNFX1

Column: elife-76804-supp2.xlsx-10_Fig_S3B_MφIFN_interactome-gene
Genes (385): AACS ABI1 ACBD3 ACTG1 ACTR1B ADAR ADO ADSS2 AHCYL1 AIMP2 AKR1B1 ANKRD28 ANP32A ANP32B ANXA1 ANXA6 ANXA7 AP1B1 AP2M1 APEX1 APOB APOE ARAP1 ARF1 ARF4 ARHGAP4 ARHGEF10L ARID3A ARL2 ARPC2 ARPC3 ASL ATG3 ATP6V0D1 ATP6V1A ATP6V1E2 ATXN2L AXL BICD2 C3 C6 CA2 CAD CALR CAPG CAPN1 CAPN2 CAPNS1 CAPZA1 CAPZB CARHSP1 CCDC88A CCT4 CCT5 CCT6A CCT8 CDK9 CERT1 CES1 CFL1 CKB CLIC1 CNDP2 CNN3 CNOT1 COASY COG7 COLGALT1 COPA COPB1 COPB2 COPS3 CORO1C CORO7-PAM16 CSE1L CSNK1A1 CSNK2B CTNND1 CTSD CUL1 CUL3 CYB5R3 CYFIP1 DCK DCLK1 DCP1A DCPS DCTN1 DDX17 DDX6 DENND4C DFFA DIABLO DNAAF5 DNAJB1 DOCK10 DPP9 DPYD DYNC1LI1 ECPAS EEF2 EFHD2 EHD1 EHD2 EHD4 EIF2AK2 EIF2D EIF3A EIF3C EIF3D EIF3H EIF4H EIF5A ENO3 EPHA2 EPS8 EXOC1 EXOC3 EXOC4 FBL FERMT3 FHIP2A FKBP1A FLII FLNA FLNB FLNC FLOT2 FMNL1 FNTA FXR1 GALM GAPDH GBA1 GBF1 GDI2 GJA1 GMPS GNA13 GNB2 GOLGA2 GOLGA3 GPX1 GRB2 GUSB H2AZ2 H2BC15 H2BC26 H4C1 HDHD5 HEATR3 HECTD1 HECTD3 HNRNPAB HNRNPF HNRNPH1 HNRNPH3 HNRNPK HNRNPL HNRNPM HSP90AA1 HSP90AB1 HSPA14 HSPA1B HSPA8 HSPA9 HSPD1 HTRA1 HUWE1 IDI1 IFI44 IFI44L IFIT1 IFIT3 IGBP1 IGF2BP3 ILK IMPDH1 IMPDH2 IPO5 IPO7 IST1 ITGA3 KCTD12 KDELR1 KHSRP KIF2A KLHL21 KPNA1 KPNB1 KTN1 LAP3 LARP4B LARS1 LDHA LDHB LGALS7 LIMS1 LRPAP1 LYPLA2 MAGED2 MAGOHB MAP1LC3B MAPK9 MARK2 MARK3 MCM3 MCM5 METAP1 MSN MTA2 MTSS1 MX1 MYO1C MYOD1 MYOF NAA15 NAMPT NAPA NAPG NCKAP1 NFKB2 NIBAN2 NME7 NMT1 NOP58 NQO1 NR3C1 NSUN2 NT5E NUDT21 OGFR OLA1 P4HB PA2G4 PAFAH1B3 PBDC1 PCBP1 PCYOX1 PDCD10 PDCD5 PDCD6 PDCD6IP PDIA4 PDIA6 PEBP1 PEPD PFKFB3 PFN1 PGK1 PIP PLEC PLIN2 PLS3 PLTP POLR1C PON1 PPIA PPID PPM1G PPP2R1A PPP3CA PPP3CB PPP6R1 PRDX1 PRDX4 PRKAR2A PRPS1 PSMA1 PSMA2 PSMA4 PSMB4 PSMC2 PSMD13 PTPN23 PTPN9 PXN PYGL RAB12 RAB1B RAB23 RAB31 RAB3GAP1 RAB5A RAB8A RABEP1 RAD23B RANBP1 RANBP9 RANGAP1 RAPSN RARS1 RBCK1 RBMX RDX RHOG RNF123 RPL14 RPL18A RPL26 RPL34 RPLP1 RPLP2 RRAS RTCB RTRAF S100A4 S100A9 SCAMP3 SCFD1 SDCBP SEC22B SEC24C SERPINB3 SERPINB4 SET SH3GLB1 SH3GLB2 SHARPIN SIPA1L3 SMAD2 SMAP2 SMU1 SND1 SNTB2 SNX18 SNX4 SNX9 SPRYD7 SRM STIP1 STK4 STX8 SWAP70 TGM2 TLN1 TMEM33 TNPO1 TNS3 TPP2 TPT1 TRAPPC13 TRAPPC8 TRIM33 TRIM72 TRIP12 TRIP13 TRIP6 TRMT5 TRMT6 TSNAX TTLL12 TXNRD1 UBA1 UBA5 UBE3A UBR4 UBXN1 UPF1 USP14 USP25 USP7 USP8 USP9X VAMP4 VAPA VCL VCP VCPIP1 VPS13C VPS35 VPS45 VPS4B WDR1 WDR55 WNK1 XIRP1 XPO1 XRCC5 XRCC6 YES1 YWHAH ZC3H14 ZNFX1 ZYX

Column: elife-76804-supp2.xlsx-12_Fig_S4_most_specific_MφR-gene
Genes (80): ABI1 ACO1 AMY1A ANKRD28 ANP32A ARID3A ATP2B1 BPIFA1 C3 CAMK2D CELF2 CERT1 CHI3L1 CORO7-PAM16 CTSC CYB5R3 DCD DDX1 DDX5 DEFA3 DKC1 DYNLRB1 EHD2 EIF4H EPHA2 EPPK1 F10 FKBP1A FLNA GJA1 GRB2 H2AC20 H4C1 HNRNPK HTRA1 IGFALS KPNA1 KPNB1 LDHB LRRFIP1 LSM6 MAPKAPK3 MCM2 ME2 MYO1C NAPG NCK1 NCOA5 PAICS PCYOX1 PDCD6IP PIGR PLEKHA2 POF1B PON1 PPP2R1A RAB1B RAB3GAP1 RAB5B RHOC RPL18A RTCB RTRAF S100A9 SCFD1 SDCBP SH3GLB1 SMU1 SNRPN TLN1 TMEM43 TRIP13 UFC1 USP7 VPS45 VPS52 YES1 YWHAB YWHAQ ZG16B

Column: elife-76804-supp2.xlsx-14_Fig_3_most_specific_MφIFN-Gene_names
Genes (141): ABI1 ACTG1 ADO ANKRD28 ANP32B ANXA1 AP1B1 APOB ARAP1 ARHGEF10L ARID3A ASL ATG3 ATXN2L C3 C6 CA2 CAPN2 CAPNS1 CCT5 CERT1 CFL1 CNOT1 COG7 COLGALT1 CSNK2A1 CSNK2B CTNND1 CYB5R3 CYFIP1 DCK DCPS DCTN1 DNAAF5 DPP9 EFHD2 EHD2 EIF2D EIF4H EIF5A FHIP2A FKBP1A FLNA FLNC FLOT2 FNTA GALM GAPDH GBA1 GJA1 GRB2 H2BC15 HDHD5 HEATR3 HNRNPH3 HNRNPL HNRNPM HSPA9 HSPD1 IGBP1 IGF2BP3 IMPDH1 IPO5 IST1 ITGA3 KDELR1 KIF2A KPNA1 KPNB1 LAP3 LARP4B LDHB LRPAP1 LYPLA2 MAPK9 MCM3 METAP1 MYO1C NAPA NAPG NCKAP1 NME7 NT5E NUDT21 P4HB PCBP1 PCYOX1 PDCD6IP PGK1 PLEC PLTP PON1 PPIA PPP2R1A PSMA2 PSMB4 PTPN9 PXN RAB12 RAB1B RAB3GAP1 RAB5A RAD23B RANBP1 RNF123 RPL18A RPL34 RTCB RTRAF S100A4 S100A9 SCAMP3 SDCBP SET SH3GLB1 SH3GLB2 SMU1 SNTB2 SPRYD7 TLN1 TMEM33 TPT1 TRIM72 TRIP13 TXNRD1 UBA5 UBE3A UBXN1 UPF1 USP7 VAPA VPS45 VPS4B WDR1 WDR55 WNK1 XRCC5 YES1 YWHAH ZC3H14 ZYX

Column: elife-76804-supp2.xlsx-16_Fig_4_GO_Type_I_IFN-Unnamed_10
Genes (32): ADAR CAD CAP1 DHX9 FLOT1 HLA-A HMGB1 HMGB2 HSPD1 IFI16 IFIT1 IFIT2 IFIT3 ISG15 MX1 MX2 OAS2 OAS3 OASL PCBP2 POLR1C PRKDC RIGI SAMHD1 SHFL SHMT2 STAT1 STAT2 TRIM25 XRCC5 XRCC6 ZC3HAV1

Column: elife-76804-supp1.xlsx-4_TOP_100_cytosol-Gene_names
Caption: MφR and IFN-induced MφIFN cytosols at low ATP/GTP concentration [ATP/GTPlow] by mass spectrometry (MS; **Supplementary file 1**)  Host proteins in THP-1 cytosols.Intensity-Based Absolute Quantitation (iBAQ) counts of the host proteins identified in the proteomic analysis of the cytosolic extracts prepared from rested or IFN-induced THP-1 φ cytosol. Statistical analyses were performed with a Welch’s t-test. The following cut-offs were set for differentially-expressed proteins: permutation-based false-discovery rate (FDR) ≤ 0.05 and |log2 fold-change| ≥ 1.5. The protein groups were filtered to keep only the intensities measured in at least three out of four replicates per condition. Gene Ontology knowledge was used to reference the proteins previously described as induced by interferon
Genes (2076): A2M AACS AAMP AARS1 AASDHPPT ABCE1 ABCF1 ABCF2 ABCF3 ABHD14B ABI1 ABR ABRACL ABRAXAS2 ACAA2 ACACA ACADM ACAP2 ACAT1 ACAT2 ACBD3 ACIN1 ACLY ACO1 ACO2 ACOT7 ACP1 ACSL1 ACSL4 ACTB ACTBL2 ACTG1 ACTL6A ACTN1 ACTN4 ACTR1A ACTR1B ACTR2 ACTR3 ADA ADAR ADD1 ADH5 ADK ADO ADPRS ADRM1 ADSL ADSS2 AGFG1 AGO2 AHCTF1 AHCY AHNAK AHSA1 AHSG AIF1 AIFM1 AIMP1 AIMP2 AIP AK1 AK2 AKAP13 AKAP8 AKR1A1 AKR1B1 AKR7A2 AKT1 ALAD ALDH16A1 ALDH9A1 ALDOA ALDOC ALYREF AMPD2 AMPD3 ANKFY1 ANKRD28 ANKRD44 ANO6 ANP32A ANP32B ANP32E ANPEP ANXA1 ANXA11 ANXA4 ANXA5 ANXA6 ANXA7 AP1B1 AP1G1 AP1M1 AP1S2 AP2A1 AP2A2 AP2B1 AP2M1 AP3B1 AP3D1 AP3M1 AP3S1 APBB1IP APEH APEX1 API5 APIP APOB APOBR APOC3 APOE APPL1 APRT ARAP1 ARCN1 ARF4 ARF6 ARFGEF1 ARFGEF2 ARFIP1 ARFIP2 ARG1 ARHGAP1 ARHGAP17 ARHGAP18 ARHGAP25 ARHGAP30 ARHGAP4 ARHGAP45 ARHGDIA ARHGDIB ARHGEF1 ARHGEF2 ARHGEF7 ARIH1 ARIH2 ARL1 ARL3 ARL6IP5 ARL8B ARMC8 ARMC9 ARPC1B ARPC2 ARPC3 ARPC5 ARPC5L ARRB1 ARSB ASAH1 ASAP1 ASL ASMTL ASNS ASPSCR1 ASS1 ATG16L1 ATG3 ATG5 ATG7 ATIC ATL3 ATOX1 ATP5F1B ATP6V1A ATP6V1B2 ATP6V1C1 ATP6V1D ATP6V1E1 ATP6V1E2 ATP6V1F ATP6V1H ATXN10 ATXN2L AZGP1 B2M BABAM1 BABAM2 BAG2 BAG3 BANF1 BASP1 BAX BCAP31 BCAR1 BCAT1 BCCIP BCL10 BCL2L13 BCLAF1 BICD2 BID BIN1 BIN2 BIRC6 BKGD BLMH BLVRA BLVRB BPIFB1 BPNT1 BRCC3 BROX BTF3 BTF3L4 BTK BUB3 BZW1 BZW2 C1QBP C1orf50 CA2 CAB39 CACNA1A CACYBP CAD CALCOCO1 CALR CALU CAMK1 CAMK2D CAND1 CANX CAP1 CAPG CAPN1 CAPN2 CAPN7 CAPNS1 CAPRIN1 CAPZA1 CAPZA2 CAPZB CARD9 CARHSP1 CARM1 CARS1 CASP1 CASP14 CASP3 CASP8 CAST CAT CAV1 CBFB CBL CBR1 CBR3 CBS CBX1 CBX3 CC2D1B CCAR2 CCDC25 CCDC43 CCDC6 CCDC88A CCS CCT2 CCT3 CCT4 CCT5 CCT6A CCT7 CCT8 CD109 CD2AP CD44 CD63 CDC37 CDC37L1 CDC42 CDK5 CDK5RAP3 CDK6 CDKN2AIP CDSN CDV3 CELF2 CELSR1 CEP170 CERT1 CES1 CFDP1 CFL1 CHD4 CHI3L1 CHM CHMP4A CHMP4B CHMP5 CHMP7 CHORDC1 CHUK CIAO1 CIAO2A CIAPIN1 CKB CLIC1 CLIP1 CLIP2 CLPP CLTA CLTB CLTC CLUH CMPK1 CMPK2 CMYA5 CNDP2 CNN2 CNOT1 CNOT12 CNOT9 CNPY2 CNPY3 COA7 COASY COG1 COG2 COG3 COG4 COG5 COG6 COG7 COL6A1 COL6A2 COLGALT1 COMMD10 COMT COPA COPB1 COPB2 COPE COPG1 COPG2 COPS2 COPS3 COPS4 COPS5 COPS6 COPS7A COPS7B COPS8 COPZ1 CORO1A CORO1B CORO1C COTL1 COX17 CPNE1 CPNE3 CPOX CPPED1 CPQ CPSF1 CRABP1 CRK CRKL CRLF3 CROCC CRTAP CRYL1 CRYZ CRYZL1 CS CSDE1 CSE1L CSK CSNK2A2 CSRP1 CSTA CSTB CTBP1 CTDP1 CTH CTNNA1 CTPS1 CTPS2 CTSA CTSB CTSC CTSD CTSH CTSL CTSS CTTN CUL1 CUL2 CUL3 CUL4A CUL4B CUL5 CUTA CXorf38 CYB5R3 CYB5R4 CYCS CYFIP1 CYRIB CYTH4 CZIB DAB2 DARS1 DAXX DAZAP1 DBI DBN1 DBNL DCAF1 DCD DCK DCP1A DCPH1 DCPS DCTD DCTN2 DCTN3 DCTN4 DCTN5 DCTN6 DCTPP1 DCUN1D1 DCXR DDAH1 DDAH2 DDB1 DDI2 DDX1 DDX17 DDX21 DDX39A DDX39B DDX3X DDX3Y DDX42 DDX5 DDX6 DDX60 DEF6 DENND3 DENND4C DERA DFFA DHPS DHX15 DHX36 DHX38 DHX9 DIABLO DIAPH1 DIS3 DIS3L2 DKC1 DLD DLGAP4 DLST DNAAF5 DNAJA1 DNAJA2 DNAJA4 DNAJB1 DNAJB11 DNAJC8 DNM1L DNM2 DNM3 DNPEP DNPH1 DNTTIP2 DOCK10 DOCK7 DOCK8 DOHH DOP1B DPCD DPP3 DPP7 DPP9 DPY30 DPYD DPYSL2 DR1 DRAP1 DRG1 DRG2 DSC1 DSG1 DSP DSTN DUS3L DUSP12 DUSP23 DUSP3 DUT DYNC1H1 DYNC1I2 DYNC1LI1 DYNC1LI2 ECH1 ECHDC1 ECHS1 EDC4 EDF1 EEA1 EEF1A2 EEF1B2 EEF1D EEF1G EEF2 EFHD2 EFTUD2 EHD1 EHD4 EIF1AD EIF2A EIF2AK2 EIF2B1 EIF2B2 EIF2B3 EIF2B4 EIF2B5 EIF2S1 EIF2S2 EIF3A EIF3B EIF3D EIF3E EIF3F EIF3G EIF3H EIF3I EIF3J EIF3K EIF3L EIF3M EIF4A1 EIF4A2 EIF4A3 EIF4B EIF4E EIF4G1 EIF4G2 EIF4H EIF5 EIF5B EIF6 ELAVL1 ELMO2 ELOB ELOC ELP1 EML2 EML4 ENO1 ENO2 ENOPH1 ENSA EPB41L2 EPHX1 EPN1 EPPK1 EPRS1 EPS15 EPS15L1 ERAP1 ERH ERO1A ERP29 ERP44 ESD ESYT1 ESYT2 ETF1 ETFA ETFB ETHE1 ETNK1 EVL EWSR1 EXOC1 EXOSC4 EXOSC6 EXOSC9 EZR F10 FABP5 FAF1 FAH FAM107B FAM120A FAM91A1 FARSA FARSB FASN FAU FBP1 FBXO22 FBXO30 FCHO2 FDPS FEN1 FERMT3 FH FHOD1 FIS1 FKBP15 FKBP2 FKBP4 FKBP5 FKBP8 FLII FLNA FLNB FLNC FMNL1 FN1 FN3KRP FNTA FNTB FOXK1 FRY FRYL FSCN1 FSIP2 FTH1 FTL FTO FUBP1 FUBP3 FUS FYCO1 G3BP1 G3BP2 G6PD GAA GABARAP GABARAPL2 GABPA GALE GALK1 GALK2 GALT GANAB GANC GAPDH GAPVD1 GART GATAD2B GATD3 GATM GBA1 GBE1 GBF1 GBP1 GBP4 GCC1 GCLC GCLM GCN1 GDI1 GDI2 GEMIN5 GET3 GET4 GFM1 GFPT1 GFUS GGA1 GGACT GGCT GGH GGPS1 GID8 GIGYF2 GIPC1 GIT2 GLB1 GLMN GLO1 GLOD4 GLRX GLRX3 GLTP GMDS GMFB GMFG GMIP GMPPA GMPPB GMPR2 GMPS GNAI3 GNB1 GNE GNL1 GNPDA1 GNPDA2 GNS GOLGA3 GOLGA4 GOLT1B GOPC GORASP2 GOSR1 GOT1 GOT2 GPALPP1 GPD1L GPHN GPI GPN1 GPNMB GPS1 GPSM3 GPX1 GRB2 GRHPR GRIPAP1 GRK2 GRPEL1 GRWD1 GSDMD GSK3A GSN GSR GSS GSTM3 GSTO1 GSTP1 GSTZ1 GTF2A1 GTF2A2 GTF2F1 GTF2I GTPBP1 GUK1 GUSB H1-0 H1-5 H4C1 HADH HADHA HADHB HAGH HARS1 HAT1 HBS1L HCFC1 HCLS1 HDAC1 HDAC2 HDAC4 HDDC2 HDGF HDGFL2 HDHD2 HDLBP HEATR3 HEATR5B HEBP1 HEBP2 HECTD1 HECTD3 HELZ2 HERC4 HEXA HEXB HEXIM1 HGH1 HGS HIBADH HIBCH HIF1AN HIKESHI HINT1 HK1 HK2 HLA-A HMBS HMGA1 HMGB1 HMGB2 HMGB3 HMGCS1 HMOX1 HMSD HNMT HNRNPA0 HNRNPA2B1 HNRNPA3 HNRNPAB HNRNPC HNRNPD HNRNPDL HNRNPF HNRNPH1 HNRNPH2 HNRNPH3 HNRNPK HNRNPL HNRNPM HNRNPR HNRNPU HNRNPUL1 HOMER3 HPCAL1 HPRT1 HS1BP3 HSD17B10 HSF1 HSP90AA1 HSP90AB1 HSP90B1 HSPA13 HSPA14 HSPA4 HSPA4L HSPA5 HSPA6 HSPA8 HSPA9 HSPB1 HSPBP1 HSPD1 HSPE1 HSPG2 HSPH1 HTT HUWE1 HYI HYOU1 HYPK IAH1 IARS1 IARS2 ICAM1 IDE IDH1 IDH2 IDH3A IDI1 IFI16 IFI30 IFI35 IFI44 IFI44L IFIH1 IFIT1 IFIT2 IFIT3 IFIT5 IFT25 IGBP1 IGF2BP2 IKBKB IKBKG IL1B IL1RN ILF2 ILF3 ILK IMPA1 IMPA2 IMPDH1 IMPDH2 INF2 INPP1 INPP5D INPPL1 IPO11 IPO13 IPO4 IPO5 IPO7 IPO8 IPO9 IQGAP1 IQGAP2 IREB2 IRF2BP2 IRF2BPL IRF3 IRF5 IRF9 IRGQ IRS2 ISG15 ISG20 ISOC1 IST1 ITGB2 ITPA IVNS1ABP JMJD6 JPT1 JUP KANK1 KARS1 KCNAB2 KCTD12 KDM5C KHDRBS1 KHSRP KIF2A KIF3A KIF3B KIF5B KLC1 KLC2 KLC4 KPNA1 KPNA2 KPNA3 KPNA4 KPNB1 KTN1 KYAT3 KYNU L3HYPDH LACC1 LACTB2 LAGE3 LAMC1 LAMP1 LAMP2 LAMTOR1 LAMTOR3 LAMTOR5 LANCL2 LAP3 LARP1 LARP4B LARP7 LARS1 LASP1 LAT2 LBR LCP1 LCP2 LDHA LDHB LGALS1 LGALS3 LGALS3BP LGALS7 LGALS9 LIMK1 LIPA LMNA LMNB1 LONP1 LPL LPP LPXN LRBA LRPAP1 LRPPRC LRRC40 LRRC47 LRRC59 LRRFIP1 LSM1 LSM2 LSM3 LSM4 LSM5 LSM6 LSM8 LTA4H LTF LUC7L2 LYPLA1 LYPLA2 LYPLAL1 LYZ LZTFL1 MACF1 MACROH2A1 MAD1L1 MAGEB2 MAGED2 MAGOHB MAN2B1 MAN2C1 MANF MAP1B MAP1S MAP2K1 MAP2K2 MAP2K3 MAP2K4 MAP4 MAP4K4 MAPK1 MAPK14 MAPK1IP1L MAPK3 MAPK9 MAPKAPK2 MAPKAPK3 MAPRE1 MARCKS MARCKSL1 MARK2 MARK3 MAT2A MAT2B MATR3 MBD3 MBNL1 MCM2 MCM3 MCM4 MCM5 MCM6 MCM7 MCMBP MCTS1 MDH1 MDH2 ME1 ME2 MEMO1 MEPCE MESD METAP2 METTL26 MICAL1 MICAL2 MIER1 MIF MIX23 MMP9 MMS19 MON2 MOV10 MPI MPP1 MPST MRE11 MRI1 MSN MSRA MSTO1 MTA2 MTDH MTHFD1 MTHFD1L MTHFR MTMR14 MTPN MTSS1 MVD MVK MVP MX1 MYCBP MYD88 MYDGF MYG1 MYH14 MYH9 MYL12A MYL6 MYLK MYO18A MYO1C MYO1E MYO1F MYO1G MYO6 MYO9B N4BP1 NAA10 NAA15 NAA25 NAA50 NACA NADK NADK2 NADSYN1 NAE1 NAGA NAGK NAMPT NANS NAP1L1 NAP1L4 NAPA NAPRT NARS1 NASP NAT1 NAXD NAXE NCAPG NCBP1 NCCRP1 NCDN NCF2 NCF4 NCK1 NCKAP1 NCKAP1L NCOA5 NDRG1 NDRG2 NDRG3 NDUFAB1 NEK7 NEK9 NELFB NENF NES NFKB1 NFKB2 NFKBIE NHERF1 NHLRC2 NIBAN1 NIBAN2 NIF3L1 NISCH NIT1 NIT2 NLN NME1 NME3 NME7 NMI NMT1 NOB1 NOLC1 NONO NPC2 NPEPPS NPLOC4 NPM1 NQO1 NQO2 NR3C1 NRBP1 NRDC NSF NSFL1C NSMAF NSUN2 NT5C NT5C2 NT5C3A NT5DC1 NT5E NUBP1 NUCB1 NUCKS1 NUCLEOLIN NUDC NUDCD1 NUDCD2 NUDT18 NUDT2 NUDT21 NUDT5 NUFIP2 NUMA1 NUMB NUP155 NUP214 NUP43 NUP50 NUP93 NUTF2 NXN OAS2 OAS3 OAT ODAD3 OGA OGFR OGT OLA1 OPLAH OSBP OSBPL1A OSBPL8 OSBPL9 OSGEP OSTF1 OTUB1 OTUD4 OTUD6B OTULIN OXR1 OXSR1 P3H1 P4HA1 P4HB PA2G4 PAAF1 PABPC1 PABPC4 PABPN1 PACSIN1 PACSIN2 PAFAH1B1 PAFAH1B2 PAFAH1B3 PAICS PAIP1 PAK1 PAK2 PANK4 PAPSS1 PARK7 PARP1 PARP10 PARVG PAXX PBDC1 PCBP1 PCBP2 PCID2 PCK2 PCM1 PCMT1 PCNA PCNP PCYT1A PCYT2 PDAP1 PDCD10 PDCD5 PDCD6 PDCD6IP PDCL3 PDE12 PDE4DIP PDHB PDIA3 PDIA4 PDIA6 PDLIM1 PDLIM5 PDXDC1 PDXK PDXP PEA15 PEBP1 PEPD PES1 PEX19 PFAS PFDN1 PFDN2 PFDN4 PFDN5 PFDN6 PFKFB3 PFKFB4 PFKL PFKP PFN1 PGAM1 PGD PGGT1B PGK1 PGLS PGM1 PGM2 PGM2L1 PGM3 PGP PGPEP1 PHAX PHGDH PHPT1 PHYKPL PI4KB PICALM PIK3C3 PIK3R1 PIK3R4 PIN1 PIP PIP4K2C PIR PITPNA PITPNB PKM PKN1 PKP1 PLA2G15 PLA2G4A PLAA PLAU PLCB3 PLCG2 PLD3 PLEC PLEK PLEKHA2 PLEKHF1 PLEKHO2 PLIN2 PLIN3 PLOD1 PLOD3 PLP2 PLPBP PLS1 PLS3 PM20D2 PML PMM2 PMPCA PMPCB PMVK PNP PNPO POFUT1 POLD1 POLR1C POLR2B POLR2H POP1 PPA1 PPA2 PPAT PPCS PPFIBP1 PPIA PPIB PPID PPIE PPIF PPIH PPIL1 PPIL3 PPIL4 PPM1A PPM1B PPM1E PPM1F PPM1G PPME1 PPP1CA PPP1CB PPP1CC PPP1R12A PPP1R14B PPP1R18 PPP1R7 PPP1R9B PPP2R1A PPP2R1B PPP2R2A PPP2R5A PPP2R5D PPP2R5E PPP3CA PPP3CB PPP3R1 PPP4C PPP4R1 PPP4R2 PPP4R3A PPP4R3B PPP5C PPP6C PPP6R1 PPP6R2 PPP6R3 PPT1 PRCP PRDX1 PRDX2 PRDX3 PRDX4 PRDX5 PRDX6 PREP PRKACB PRKAG1 PRKAR1A PRKAR2A PRKCD PRKCSH PRKDC PRKRA PRMT1 PRMT3 PRMT5 PRPF19 PRPF39 PRPF4 PRPS1 PRPS2 PRPSAP2 PRRC2C PSAP PSAT1 PSD4 PSMA1 PSMA2 PSMA3 PSMA4 PSMA5 PSMA6 PSMA7 PSMB1 PSMB10 PSMB2 PSMB3 PSMB4 PSMB5 PSMB6 PSMB7 PSMB9 PSMC1 PSMC2 PSMC3 PSMC4 PSMC5 PSMC6 PSMD1 PSMD11 PSMD12 PSMD13 PSMD14 PSMD2 PSMD3 PSMD4 PSMD5 PSMD6 PSMD7 PSMD8 PSMD9 PSME1 PSME2 PSME3 PSME4 PSMG1 PSMG2 PSPC1 PSPH PTBP1 PTER PTGES3 PTGR1 PTGR2 PTK2B PTMA PTMS PTPA PTPN1 PTPN11 PTPN12 PTPN23 PTPN6 PTPN7 PTPRE PUF60 PURA PUS1 PUS7 PXK PXN PYCARD PYCR3 PYGB PYGL PYM1 QDPR QKI QNG1 QPRT QRICH1 QTRT1 QTRT2 RAB10 RAB14 RAB18 RAB1A RAB1B RAB21 RAB2A RAB31 RAB3GAP1 RAB3GAP2 RAB5B RAB5C RAB6A RAB7A RAB8A RAB8B RABEP1 RABEP2 RABGAP1 RABGAP1L RABGEF1 RABGGTA RABGGTB RABIF RABL6 RAC1 RAC2 RACK1 RAD23A RAD23B RALB RALY RAN RANBP1 RANBP10 RANBP2 RANBP3 RANBP9 RANGAP1 RAP1B RAP1GDS1 RAPGEF1 RARS1 RASA1 RBBP4 RBBP5 RBBP7 RBCK1 RBKS RBM12 RBM14 RBM3 RBM39 RBM8A RBX1 RCC1 RCN1 RCSD1 RDX RECQL RELA RELCH RENBP REPS1 RETREG3 RGCC RGS10 RHEB RHOA RHOC RHOG RIC8A RIDA RIGI RIMOC1 RMDN3 RMND5A RNASE2 RNASEH2A RNASEH2B RNASEH2C RNASET2 RNF31 RNH1 RNMT RNPEP RO60 ROCK1 ROCK2 RPA1 RPA2 RPA3 RPAP3 RPE RPL10A RPL11 RPL12 RPL13 RPL14 RPL15 RPL18A RPL19 RPL21 RPL22 RPL22L1 RPL23 RPL23A RPL24 RPL27 RPL28 RPL29 RPL30 RPL31 RPL32 RPL35 RPL35A RPL38 RPL4 RPL5 RPL6 RPL7 RPL7A RPL8 RPLP2 RPN1 RPRD1B RPS11 RPS12 RPS13 RPS14 RPS15 RPS15A RPS16 RPS17 RPS18 RPS19 RPS2 RPS20 RPS21 RPS23 RPS24 RPS25 RPS27 RPS27L RPS28 RPS3 RPS3A RPS4X RPS5 RPS6 RPS6KA1 RPS6KA3 RPS7 RPS8 RPS9 RPSA RPUSD2 RRBP1 RRM1 RRM2B RSU1 RTCA RTCB RTN3 RTN4 RTRAF RUFY1 RUVBL1 RUVBL2 S100A11 S100A4 S100A6 S100A7 S100A8 S100A9 SAE1 SAFB SAMD9 SAMHD1 SARNP SART1 SART3 SBDS SBF1 SBSN SCAMP3 SCFD1 SCIN SCLY SCP2 SCPEP1 SCRN2 SCRN3 SDCBP SDF4 SDHA SDS SDSL SEC13 SEC16A SEC22B SEC23B SEC23IP SEC24A SEC24C SEC24D SEC31A SEPHS1 SEPHS2 SEPSECS SERBP1 SERPINB1 SERPINB10 SERPINB12 SERPINB3 SERPINB6 SERPINB8 SERPINH1 SETD3 SF1 SF3A1 SF3A3 SF3B1 SF3B2 SF3B3 SF3B5 SFN SFPQ SGTA SGTB SH3BGRL SH3BGRL3 SH3BP1 SH3GL1 SH3GLB1 SH3GLB2 SH3KBP1 SH3PXD2B SHARPIN SHC1 SHFL SHMT2 SHTN1 SIL1 SKIC8 SKP1 SLC3A2 SLC4A1AP SLC4A7 SLIRP SLK SLTM SMAP2 SMS SND1 SNRNP70 SNRPA SNRPA1 SNRPD1 SNRPD2 SNRPD3 SNRPE SNU13 SNX1 SNX12 SNX17 SNX18 SNX2 SNX27 SNX3 SNX5 SNX6 SNX9 SOD1 SOD2 SORD SP100 SPAG9 SPART SPG21 SPHK1 SPP1 SPR SPTAN1 SPTBN1 SQLE SQSTM1 SRA1 SRGAP2 SRI SRM SRP14 SRP68 SRP72 SRP9 SRPRA SRRM2 SRRT SRSF1 SRSF2 SRSF3 SRSF6 SRSF7 SSB SSH3 SSRP1 STAM STAMBP STAT1 STAT2 STAT3 STAT6 STIP1 STK10 STK24 STK26 STK3 STK38L STK39 STK4 STMN1 STMN2 STRAP STRIP1 STRN3 STRN4 STX7 STXBP2 SUB1 SUCLG1 SUCLG2 SUGT1 SUMF1 SUMF2 SUMO1 SUMO2 SUPT16H SUPT4H1 SUPT5H SUPT6H SWAP70 SYAP1 SYNCRIP SYPL1 TAB1 TACC1 TAGLN2 TALDO1 TARDBP TARS1 TATDN1 TBC1D13 TBC1D15 TBC1D24 TBC1D5 TBCA TBCB TBCC TBCD TBCE TBL1XR1 TCEA1 TCOF1 TCP1 TERF2IP TES TFG TGM2 TGM3 THEMIS2 THOP1 THRAP3 THUMPD1 THUMPD3 TIAL1 TIGAR TIMM13 TIMM8A TIMP1 TIPE2 TIPE3 TIPRL TKT TLN1 TMOD3 TMPO TMSB10 TMSB4X TNFAIP3 TNFAIP8 TNPO1 TNPO2 TNPO3 TNS3 TOLLIP TOM1 TOMM34 TOR1AIP1 TP53BP1 TP53RK TPD52 TPD52L2 TPI1 TPK1 TPM4 TPP1 TPP2 TPR TPT1 TRADD TRAF1 TRAF6 TRAP1 TRAPPC13 TRAPPC3 TRAPPC8 TRIM21 TRIM25 TRIM28 TRIM33 TRIM72 TRIP10 TRIP12 TRIP13 TRIP6 TRMT1 TRMT112 TRMT5 TRMT6 TRNT1 TSC22D4 TSG101 TSN TSR1 TTC1 TTC27 TTC4 TTLL12 TTN TUBA1B TUBA4A TUBAL3 TUBB TUBB2A TUBB2B TUBB3 TUBB4B TUBB6 TUFM TWF1 TWF2 TXLNA TXN TXNDC12 TXNDC17 TXNDC5 TXNDC9 TXNL1 TXNRD1 TYMP U2AF1 U2AF2 UAP1 UAP1L1 UBA1 UBA2 UBA3 UBA5 UBA6 UBA7 UBAP2L UBE2G1 UBE2I UBE2K UBE2L3 UBE2L6 UBE2M UBE2O UBE2Q1 UBE2R2 UBE2V2 UBE2Z UBE3A UBE3C UBLCP1 UBQLN1 UBQLN2 UBQLN4 UBR2 UBR4 UBR5 UBXN1 UBXN7 UCHL3 UCHL5 UFC1 UFD1 UFL1 UFM1 UGDH UGGT1 UGP2 UMPS UNC45A UPF1 UPP1 UROD USO1 USP10 USP11 USP14 USP15 USP19 USP25 USP28 USP4 USP47 USP5 USP7 USP8 USP9X VAC14 VAPA VARS1 VASP VAT1 VAT1L VAV1 VAV3 VBP1 VCL VCP VCPIP1 VIM VPS11 VPS16 VPS26A VPS28 VPS29 VPS35 VPS37A VPS37B VPS45 VPS4A VPS4B VTA1 WARS1 WAS WBP2 WDFY4 WDR1 WDR12 WDR13 WDR26 WDR44 WDR47 WDR77 WDR82 WDR91 WNK1 XIRP1 XPNPEP1 XPO1 XPO5 XPO7 XPOT XRCC1 XRCC5 XRCC6 XRN2 XYLB YARS1 YBX1 YES1 YKT6 YRDC YTHDF3 YWHAB YWHAE YWHAG YWHAH YWHAQ YWHAZ ZC3H14 ZC3HAV1 ZFR ZFYVE16 ZMPSTE24 ZNF207 ZNFX1 ZNRD2 ZPR1 ZW10 ZYG11B ZYX
